Gene lists read by software from the paper's tables and supplementary files (Rummagene). Names were converted to human gene symbols, whatever the organism studied; row order is not kept.

Genes (1955): A1BG, AAMDC, AARSD1, ABHD14B, ABL1, ABO, ACAA1, ACADM, ACADSB, ACAN, ACE, ACE2, ACHE, ACOT13, ACOX1, ACP1, ACP5, ACP6, ACRBP, ACRV1, ACTA2, ACVRL1, ACY1, ACY3, ACYP1, ADA, ADA2, ADAM12, ADAM15, ADAM22, ADAM23, ADAM8, ADAM9, ADAMTS1, ADAMTS13, ADAMTS15, ADAMTS16, ADAMTS4, ADAMTS8, ADAMTSL2, ADAMTSL4, ADAMTSL5, ADD1, ADGRB3, ADGRD1, ADGRE1, ADGRE2, ADGRE5, ADGRG1, ADGRG2, ADH1B, ADH4, ADIPOQ, ADM, AFAP1, AFM, AFP, AGR2, AGRN, AGRP, AGT, AGXT, AHCY, AHNAK, AHNAK2, AHSG, AHSP, AIF1L, AKAP12, AKR1B1, AKR1C4, AKR7L, AKT3, ALCAM, ALDH3A1, ALDH5A1, ALPP, AMBN, AMBP, AMFR, AMIGO1, AMIGO2, AMN, AMOTL2, AMPD3, AMY1A, AMY2A, AMY2B, ANG, ANGPT1, ANGPT2, ANGPTL1, ANGPTL2, ANGPTL3, ANGPTL4, ANGPTL7, ANKMY2, ANKRD54, ANPEP, ANXA10, ANXA11, ANXA2, ANXA3, ANXA4, ANXA5, AOC1, AOC3, AP1G2, AP3B1, APBB1IP, APCS, APEX1, APOA1, APOA2, APOBR, APOC1, APOD, APOE, APOF, APOH, APOL1, APP, APPL2, APRT, ARB2A, AREG, ARFIP1, ARG1, ARG2, ARHGAP25, ARHGAP45, ARHGEF10, ARHGEF5, ARL2BP, ARSA, ARSB, ART3, ART5, ASAH1, ASAH2, ASGR1, ASGR2, ASPN, ASPSCR1, ASRGL1, ATG4A, ATOX1, ATP5IF1, ATRAID, ATRN, ATXN10, ATXN2L, ATXN3, AXIN1, AXL, AZU1, B3GNT7, B4GALT1, B4GAT1, BACC1, BACH1, BAG3, BAIAP2, BANK1, BCAM, BCAN, BCAT1, BCHE, BCL2, BCL2L15, BCR, BDNF, BGLAP, BID, BIN2, BLMH, BLNK, BLVRB, BMP10, BMP6, BMPER, BNIP3L, BOC, BOLA1, BOLA2B, BPIFA2, BPIFB1, BPIFB2, BRSK2, BSG, BST1, BST2, BTC, BTD, BTN1A1, BTN2A1, BTN3A2, C1GALT1C1, C1QA, C1QL2, C1QTNF1, C1QTNF5, C1QTNF6, C1QTNF9, C1R, C1RL, C1S, C1orf116, C1orf56, C2CD2L, C2orf69, C3, C4BPB, C5, C6orf58, C7, C8B, C9, CA1, CA11, CA12, CA13, CA14, CA2, CA3, CA4, CA5A, CA6, CA9, CACNB3, CACYBP, CALB1, CALB2, CALCA, CALCB, CALCOCO1, CALCOCO2, CAMKK1, CANT1, CAPG, CAPN3, CAPS, CARHSP1, CASP1, CASP10, CASP3, CASP7, CASP8, CASP9, CAT, CBLIF, CBLN4, CC2D1A, CCDC50, CCDC80, CCL13, CCL14, CCL15, CCL16, CCL17, CCL18, CCL19, CCL2, CCL20, CCL21, CCL22, CCL23, CCL24, CCL25, CCL26, CCL27, CCL28, CCL3, CCL4, CCL5, CCL7, CCL8, CCN1, CCN2, CCN3, CCN4, CCN5, CCS, CD101, CD109, CD14, CD160, CD163, CD164, CD164L2, CD177, CD1C, CD2, CD200, CD200R1, CD207, CD209, CD22, CD226, CD244, CD248, CD27, CD274, CD276, CD28, CD2AP, CD300A, CD300C, CD300E, CD300LF, CD300LG, CD302, CD33, CD34, CD36, CD38, CD4, CD40, CD40LG, CD46, CD48, CD5, CD55, CD58, CD59, CD5L, CD6, CD69, CD7, CD70, CD72, CD74, CD79B, CD80, CD83, CD84, CD86, CD8A, CD99L2, CDA, CDC27, CDCP1, CDH1, CDH15, CDH17, CDH2, CDH23, CDH3, CDH5, CDH6, CDHR1, CDHR2, CDHR5, CDKN1A, CDNF, CDON, CEACAM1, CEACAM16, CEACAM19, CEACAM20, CEACAM21, CEACAM5, CEACAM6, CEACAM8, CEBPB, CELA2A, CELA3A, CELSR2, CEMIP2, CENPF, CEP112, CEP152, CEP170, CEP20, CEP43, CEP85, CERT1, CES1, CES2, CES3, CETN3, CFD, CFH, CFHR2, CFHR4, CFHR5, CFI, CFP, CGA, CGB5, CGREF1, CHAC2, CHAD, CHCHD10, CHCHD6, CHGA, CHGB, CHI3L1, CHIT1, CHL1, CHLSN, CHMP1A, CHMP6, CHRDL1, CHRDL2, CIAPIN1, CILP, CIT, CKAP4, CLEC10A, CLEC11A, CLEC12A, CLEC14A, CLEC1A, CLEC1B, CLEC3B, CLEC4A, CLEC4C, CLEC4D, CLEC4G, CLEC4M, CLEC5A, CLEC6A, CLEC7A, CLGN, CLIC5, CLIP2, CLMP, CLPS, CLSTN2, CLSTN3, CLU, CLUL1, CMC1, CNDP1, CNP, CNPY4, CNTN1, CNTN2, CNTN3, CNTN4, CNTN5, CNTNAP2, CNTNAP4, COCH, COL15A1, COL18A1, COL1A1, COL24A1, COL28A1, COL2A1, COL3A1, COL4A1, COL5A1, COL6A3, COL9A1, COLEC12, COMMD1, COMP, COMT, COQ7, CPA1, CPA2, CPA4, CPB1, CPB2, CPE, CPM, CPOX, CPPED1, CPQ, CPTP, CPVL, CPXM1, CPXM2, CR1, CR2, CRACR2A, CRADD, CREG1, CRELD1, CRELD2, CRH, CRHBP, CRIM1, CRIP2, CRIPTO, CRISP2, CRISP3, CRNN, CRTAC1, CRTAM, CRYBB1, CRYGD, CRYM, CRYZL1, CSF1, CSF1R, CSF2, CSF2RB, CSF3, CSF3R, CSPG4, CST1, CST3, CST5, CST6, CST7, CSTB, CTBS, CTF1, CTHRC1, CTRB1, CTRC, CTRL, CTSB, CTSC, CTSD, CTSE, CTSF, CTSH, CTSO, CTSS, CTSV, CTSZ, CWC15, CX3CL1, CXADR, CXCL1, CXCL10, CXCL11, CXCL12, CXCL13, CXCL14, CXCL16, CXCL17, CXCL5, CXCL6, CXCL8, CXCL9, CYB5R2, CYTL1, DAG1, DAPK2, DAPP1, DARS1, DBH, DBI, DBN1, DBNL, DCBLD2, DCC, DCN, DCTD, DCTPP1, DCXR, DDAH1, DDC, DDHD2, DDI2, DDT, DECR1, DEFA1, DEFB104B, DEFB4A, DHRS4L2, DIPK2B, DKK1, DKK3, DKK4, DKKL1, DLK1, DLL1, DMP1, DNAJA4, DNAJB1, DNAJB14, DNAJB6, DNAJC21, DNAJC6, DNER, DNM1, DNMBP, DNPEP, DNPH1, DOC2B, DOK2, DPEP1, DPEP2, DPP10, DPP4, DPP6, DPP7, DPT, DPY30, DRAXIN, DRC8, DSC2, DSCAM, DSG2, DSG3, DSG4, DTD1, DTNB, DTX3, DTYMK, DUSP29, EBAG9, EBI3, ECE1, ECHDC3, ECHS1, ECI2, ECM1, EDA2R, EDAR, EDDM3B, EDF1, EDIL3, EDN1, EFCAB14, EFEMP1, EFHD1, EFNA1, EFNA4, EGF, EGFL7, EGFLAM, EGFR, EGLN1, EHBP1, EHD3, EIF2AK2, EIF2AK3, EIF5, ELAC1, ELN, ELOA, ENAH, ENDOU, ENG, ENO1, ENO2, ENO3, ENOX2, ENPEP, ENPP2, ENPP5, ENPP6, ENPP7, ENSA, ENTPD2, ENTPD5, ENTPD6, ENTR1, EPGN, EPHA1, EPHA2, EPHA4, EPHB4, EPHB6, EPHX2, EPO, EPPK1, EPS8L2, ERBB2, ERBB3, ERBB4, ERC2, EREG, ERI1, ERMAP, ERN1, ERP44, ESAM, ESM1, ESYT2, EVI5, EXTL1, F11, F11R, F12, F13B, F2, F2R, F3, F7, F9, FABP1, FABP2, FABP3, FABP4, FABP5, FABP6, FABP9, FADD, FAM13A, FAM171B, FAM20A, FAM3B, FAM3C, FAM3D, FAP, FARSA, FAS, FASLG, FBLN2, FBN2, FBP1, FCAMR, FCAR, FCER1A, FCER2, FCGR2A, FCGR2B, FCGR3B, FCN1, FCN2, FCRL1, FCRL2, FCRL3, FCRL5, FCRL6, FCRLB, FDX1, FES, FETUB, FGA, FGF16, FGF2, FGF21, FGF23, FGF5, FGFBP1, FGFBP2, FGFBP3, FGFR2, FGFR4, FGL1, FGR, FHIT, FIS1, FKBP1B, FKBP4, FKBP5, FKBP7, FLRT2, FLT3LG, FLT4, FN1, FNDC1, FNTA, FOLH1, FOLR1, FOLR2, FOLR3, FOXJ3, FOXO1, FRZB, FSHB, FST, FSTL1, FSTL3, FTCD, FUCA1, FUOM, FURIN, FUT3, FUT8, FXN, FXYD5, GAL, GALNT10, GALNT2, GALNT3, GALNT5, GALNT7, GART, GAS2, GAS6, GASK1A, GBP1, GBP2, GBP4, GC, GCLM, GCNT1, GDF15, GDNF, GFAP, GFER, GFRA1, GFRA2, GFRA3, GFRAL, GGACT, GGCT, GGH, GGT1, GGT5, GHR, GHRL, GIMAP7, GIMAP8, GIP, GIPC2, GIPC3, GIT1, GLA, GLB1, GLO1, GLRX, GLRX5, GLT8D2, GM2A, GMFG, GMPR, GMPR2, GNAS, GNLY, GNPDA1, GNPDA2, GOLGA3, GORASP2, GOT1, GP1BA, GP1BB, GP2, GP6, GPA33, GPC1, GPC5, GPD1, GPHA2, GPIHBP1, GPNMB, GPR158, GPR15LG, GPR37, GPRC5C, GRAP2, GRHPR, GRIK2, GRK5, GRN, GRP, GRPEL1, GSN, GSR, GSTA1, GSTA3, GSTM4, GSTP1, GSTT2B, GUCA2A, GUSB, GZMA, GZMB, GZMH, HADH, HAGH, HAVCR1, HAVCR2, HBEGF, HBQ1, HBZ, HCLS1, HDDC2, HDGF, HEBP1, HEG1, HEPH, HGF, HGFAC, HIP1R, HJV, HMBS, HMCN2, HMOX1, HNMT, HPCAL1, HPGDS, HPSE, HRC, HRG, HS1BP3, HS3ST3B1, HS6ST1, HS6ST2, HSBP1, HSD17B14, HSDL2, HSPA2, HSPB1, HSPB6, HSPG2, HYAL1, HYOU1, ICAM1, ICAM2, ICAM3, ICAM4, ICAM5, ICOSLG, IDI2, IDO1, IDS, IDUA, IFI30, IFIT3, IFNAR1, IFNG, IFNGR1, IFNGR2, IFNL1, IFNLR1, IGBP1, IGDCC4, IGF1R, IGF2R, IGFBP1, IGFBP2, IGFBP3, IGFBP4, IGFBP6, IGFBP7, IGFBPL1, IGHMBP2, IGSF21, IGSF3, IGSF8, IGSF9, IL10, IL10RA, IL10RB, IL12A, IL12B, IL12RB1, IL13RA1, IL15RA, IL16, IL17C, IL17D, IL17F, IL17RA, IL17RB, IL18, IL18BP, IL18R1, IL19, IL1R1, IL1R2, IL1RAP, IL1RN, IL22, IL22RA1, IL2RA, IL31RA, IL32, IL33R, IL34, IL36A, IL36G, IL36R, IL4R, IL5RA, IL6R, IL6ST, IL7, IL7R, IMMT, IMPA1, ING1, INHBB, INHBC, INPP1, INPP5D, INSL4, INSL5, INSR, IPCEF1, IQGAP2, IRAK4, ISLR2, ISM1, IST1, ITGA11, ITGA2, ITGA5, ITGA6, ITGAM, ITGAV, ITGB2, ITGB6, ITGB7, ITGBL1, ITIH1, ITIH3, ITIH4, ITIH5, ITM2A, ITPA, JAM2, JAM3, JPT2, KAZALD1, KDR, KEL, KHK, KIAA0319, KIF1C, KIFBP, KIR2DL3, KIR2DS4, KIR3DL1, KIR3DL2, KIRREL2, KIT, KITLG, KLB, KLK1, KLK10, KLK11, KLK12, KLK13, KLK14, KLK15, KLK3, KLK4, KLK6, KLK7, KLK8, KLKB1, KLRB1, KLRD1, KLRF1, KLRK1, KRT18, KRT19, KRT5, KYAT1, KYNU, L1CAM, LACRT, LACTB2, LAG3, LAIR1, LAIR2, LAMA4, LAMB1, LAMP1, LAMP2, LAMP3, LAP3, LAT, LAT2, LATS1, LAYN, LBP, LCAT, LCN15, LCP1, LDLR, LDLRAP1, LECT2, LEFTY2, LEPR, LGALS1, LGALS3, LGALS3BP, LGALS4, LGALS7B, LGALS8, LGALS9, LGMN, LHB, LHPP, LIFR, LILRA2, LILRA3, LILRA5, LILRA6, LILRB1, LILRB2, LILRB4, LILRB5, LIPF, LMNB1, LMNB2, LMOD1, LONP1, LPA, LPCAT2, LPL, LPO, LRCH4, LRG1, LRIG1, LRIG3, LRP11, LRPAP1, LRRC25, LRRC37A2, LRRC38, LRRFIP1, LRRN1, LRTM2, LSP1, LTA4H, LTBP2, LTBP3, LTBR, LUZP2, LXN, LY6D, LY75, LY9, LY96, LYAR, LYPD3, LYPD8, LYSMD3, LYVE1, LYZL2, LZTFL1, M6PR, MAD1L1, MAGED1, MAMDC2, MAMDC4, MAN1A2, MAN2B2, MANF, MANSC4, MAP2, MAP2K1, MAP4K5, MAPK13, MAPK9, MAPKAPK2, MARCO, MASP1, MATN2, MATN3, MAVS, MAX, MB, MBL2, MCAM, MCEE, MCEMP1, MCFD2, MDGA1, MDK, MECR, MEGF10, MEGF11, MEGF9, MELTF, MEP1A, MEP1B, MEPE, MERTK, MESD, MET, METAP1D, MFAP4, MFAP5, MFGE8, MGLL, MGMT, MIA, MICALL2, MIF, MILR1, MINDY1, MINK1, MITD1, MLN, MME, MMP1, MMP10, MMP12, MMP13, MMP3, MMP7, MMP8, MMP9, MMUT, MOCS2, MPHOSPH8, MPI, MPO, MRC1, MRI1, MSLN, MSMB, MSR1, MSRA, MST1, MSTN, MTHFD2, MTHFSD, MTIF3, MTR, MTSS1, MTSS2, MTUS1, MUC13, MUC16, MUC2, MVK, MXRA8, MYBPC2, MYDGF, MYO9B, MYOC, MYOM2, MYOM3, MZB1, NAA80, NAAA, NADK, NAGA, NAGK, NAGPA, NAP1L4, NAPRT, NBL1, NCAM1, NCAM2, NCAN, NCF2, NCR1, NCR3LG1, NCS1, NECTIN2, NECTIN4, NELL1, NELL2, NEO1, NEXN, NFASC, NFATC1, NFE2, NFKB1, NFKBIE, NFU1, NHERF2, NHLRC3, NID1, NID2, NINJ1, NIT1, NIT2, NME3, NMI, NMNAT1, NOMO1, NOS1, NOS2, NOTCH1, NOTCH2, NOTCH3, NPC2, NPDC1, NPHS1, NPL, NPPB, NPPC, NPTX1, NPTX2, NPTXR, NPY, NRCAM, NRP1, NRP2, NRTN, NSFL1C, NT5C, NT5C3A, NT5E, NTF3, NTRK2, NTRK3, NUB1, NUCB2, NUDT16, NUDT2, NUDT5, NUMB, NXPH3, OBP2B, OCLN, ODAM, OGA, OGFR, OGN, OLFM4, OLR1, OMD, OMG, OMP, OPHN1, OPLAH, OPTC, ORM1, OSCAR, OSM, OSMR, OSTN, OTOA, OXCT1, OXT, P4HB, PACS2, PADI2, PADI4, PAEP, PAFAH2, PAG1, PALM, PALM2AKAP2, PAM, PAMR1, PAPPA, PARD3, PARK7, PARP1, PAXX, PBLD, PBXIP1, PCBD1, PCBP2, PCDH1, PCDH12, PCDH17, PCDH7, PCDH9, PCDHB15, PCOLCE, PCSK7, PCSK9, PDCD1, PDCD1LG2, PDCD5, PDCD6, PDE5A, PDGFA, PDGFC, PDGFRA, PDGFRB, PDIA3, PDIA4, PDIA5, PDLIM7, PDZD2, PDZK1, PEAR1, PEBP1, PECR, PENK, PEPD, PER3, PF4, PFKFB2, PGA4, PGD, PGF, PGLYRP1, PGLYRP2, PGLYRP4, PHACTR2, PHLDB1, PHYKPL, PI16, PI3, PIBF1, PIGR, PIK3AP1, PIK3IP1, PILRA, PILRB, PINLYP, PKD1, PKD2, PKLR, PKN3, PLA2G10, PLA2G15, PLA2G1B, PLA2G2A, PLA2G4A, PLA2G7, PLAT, PLAU, PLAUR, PLB1, PLCB2, PLEKHO1, PLG, PLIN3, PLPBP, PLSCR3, PLTP, PLXDC1, PLXDC2, PLXNA4, PLXNB2, PLXNB3, PM20D1, PMM2, PMS1, PMVK, PNLIPRP1, PNLIPRP2, PNMA1, PODXL, PODXL2, POF1B, POMC, PON1, PON2, PON3, POSTN, PPCDC, PPIE, PPM1F, PPME1, PPP1R14A, PPP1R14D, PPP2R5A, PRAP1, PRDX1, PRDX2, PRDX3, PRDX5, PRDX6, PRELP, PRG2, PRG3, PRKAB1, PRKAR2A, PRKD2, PRKG1, PRND, PROCR, PROK1, PROS1, PRR4, PRRT3, PRSS2, PRSS22, PRSS27, PRSS53, PRSS8, PRTFDC1, PRTG, PRTN3, PSAP, PSAPL1, PSCA, PSG1, PSMD9, PSME1, PSME2, PSMG4, PSRC1, PSTPIP2, PTGES2, PTGR1, PTH1R, PTK7, PTN, PTPRB, PTPRC, PTPRF, PTPRH, PTPRK, PTPRM, PTPRN2, PTPRR, PTPRS, PTPRZ1, PTS, PTX3, PVALB, PVR, PXDNL, PXN, PYDC1, PYY, PZP, QDPR, QPCT, QSOX1, RAB11FIP3, RAB44, RAB6A, RABEP1, RABEPK, RABGAP1L, RALB, RALY, RANBP1, RAPGEF2, RARRES1, RARRES2, RASSF2, RBKS, RBM17, RBP1, RBP2, RBP5, RBP7, RBPMS2, RECK, REEP4, REG1A, REG1B, REG3A, REG3G, REG4, RELT, REN, RET, RETN, RGMA, RGMB, RIDA, RIGI, RILP, RILPL2, RLN2, RNASE1, RNASE10, RNASE3, RNASE4, RNASE6, RNASEH2A, RNASET2, RNF149, RNF43, ROBO1, ROBO2, ROBO4, ROR1, RP2, RPA2, RPE, RPL14, RRM2, RRM2B, RSPO1, RSPO3, RTBDN, RTN4IP1, RTN4R, RWDD1, S100A11, S100A12, S100A13, S100A16, S100A3, S100A4, S100G, S100P, SAA4, SAMD9L, SAT2, SAXO6, SBSN, SCAMP3, SCARA5, SCARB2, SCARF1, SCARF2, SCG2, SCG3, SCGB1A1, SCGB3A1, SCGB3A2, SCGN, SCLY, SCN4B, SCPEP1, SCRG1, SCRN1, SDC1, SDC4, SDCCAG8, SDHB, SDK2, SEC31A, SEL1L, SELE, SELENOP, SELL, SELP, SELPLG, SEMA3F, SEMA4D, SEMA6C, SEMA7A, SEPTIN8, SERPINA1, SERPINA11, SERPINA12, SERPINA3, SERPINA4, SERPINA5, SERPINA6, SERPINA7, SERPINA9, SERPINB1, SERPINB5, SERPINB6, SERPINB8, SERPINB9, SERPINC1, SERPIND1, SERPINE1, SERPINE2, SERPINF1, SERPINF2, SERPING1, SERPINH1, SERPINI1, SERPINI2, SESTD1, SETMAR, SEZ6, SEZ6L, SEZ6L2, SF3B4, SFRP1, SFRP4, SFTPA1, SFTPA2, SFTPD, SGSH, SH2B3, SH3BP1, SH3GLB2, SHBG, SHH, SHISA5, SHMT1, SHPK, SIAE, SIGLEC1, SIGLEC10, SIGLEC5, SIGLEC6, SIGLEC7, SIGLEC8, SIGLEC9, SIL1, SIRPA, SIRPB1, SKAP1, SLA2, SLAMF1, SLAMF6, SLAMF7, SLAMF8, SLC16A1, SLC27A4, SLC39A5, SLC4A1, SLIT2, SLITRK1, SLITRK2, SLITRK6, SLMAP, SLURP1, SMAD3, SMARCA2, SMOC1, SMOC2, SMPD1, SMPD3, SMPDL3A, SNAP25, SNAP29, SNCA, SNCG, SNED1, SNX15, SNX18, SNX9, SOD1, SOD2, SOD3, SORBS1, SORCS2, SORD, SORT1, SOST, SPACA5B, SPAG1, SPARC, SPARCL1, SPESP1, SPINK1, SPINK2, SPINK4, SPINK5, SPINK6, SPINK8, SPINT1, SPINT2, SPOCK1, SPON1, SPON2, SPP1, SPRED2, SPRR3, SPRY2, SPTLC1, SRP14, SRPX, SSC4D, SSC5D, ST13, ST3GAL1, ST6GAL1, STAB2, STAMBP, STAT2, STC1, STC2, STK4, STX16, STX4, STX7, STX8, STXBP1, SUGP1, SULT1A1, SULT2A1, SUMF2, SUSD1, SUSD2, SUSD4, SUSD5, SV2A, SWAP70, SYAP1, SYTL4, TAB2, TACC3, TACSTD2, TAFA5, TALDO1, TANK, TARBP2, TBC1D17, TBC1D23, TBCA, TBCB, TBCC, TCL1A, TCN1, TCN2, TCTN3, TDP1, TDRKH, TEF, TEK, TEX101, TF, TFF1, TFF2, TFF3, TFPI, TFPI2, TFRC, TG, TGFA, TGFB1, TGFB2, TGFBI, TGFBR1, TGFBR2, TGFBR3, TGM2, TGOLN2, THBD, THBS2, THBS4, THOP1, THPO, THSD1, THTPA, THY1, TIE1, TIGAR, TIGIT, TIMD4, TIMM10, TIMP1, TIMP2, TIMP3, TIMP4, TINAGL1, TIPE2, TJAP1, TK1, TLR1, TLR3, TLR4, TMED8, TMEM106A, TMEM132A, TMEM25, TMPRSS11D, TMPRSS15, TMPRSS5, TMSB10, TNC, TNFAIP2, TNFAIP8, TNFRSF10A, TNFRSF10B, TNFRSF10C, TNFRSF11A, TNFRSF11B, TNFRSF12A, TNFRSF13B, TNFRSF13C, TNFRSF14, TNFRSF17, TNFRSF19, TNFRSF1A, TNFRSF1B, TNFRSF21, TNFRSF4, TNFRSF6B, TNFRSF8, TNFRSF9, TNFSF10, TNFSF11, TNFSF12, TNFSF13, TNFSF13B, TNFSF14, TNFSF8, TNN, TNR, TOP2B, TOR1AIP1, TP53, TP53I3, TPK1, TPMT, TPP1, TPPP3, TPSAB1, TPSD1, TRAF2, TRDMT1, TREH, TREM2, TREML2, TRIM21, TRIM25, TRIM5, TRIM58, TSC22D1, TSPAN1, TSPAN15, TSPAN8, TSPYL1, TST, TTF2, TTR, TXN, TXNDC15, TXNDC5, TXNDC9, TXNRD1, TYMP, TYRO3, TYRP1, UBAC1, UBE2L6, ULBP2, UMOD, UNG, UPB1, UROD, UROS, USP28, USP8, UXS1, VAMP5, VAMP8, VASH1, VASN, VAT1, VAV3, VCAM1, VCAN, VCPKMT, VEGFA, VEGFB, VEGFC, VEGFD, VGF, VIT, VMO1, VNN1, VNN2, VPS4B, VSIG10, VSIG10L, VSIG2, VSIG4, VSIR, VSNL1, VSTM1, VSTM2L, VTCN1, VTI1A, VWA1, VWC2, VWC2L, VWF, WARS1, WASF1, WASF3, WASHC3, WFDC1, WFDC12, WFDC2, WFIKKN1, WFIKKN2, WIF1, WNT9A, WWP2, XCL1, XG, XPNPEP2, XRCC4, YAP1, YES1, YJU2, YOD1, ZBP1, ZBTB16, ZBTB17, ZFYVE19, ZP3, ZPR1
Column: iovs-67-2-21_s002.xlsx-Sheet24-Unnamed_1; iovs-67-2-21_s002.xlsx-Sheet29-Unnamed_1; iovs-67-2-21_s002.xlsx-Sheet34-Unnamed_1; iovs-67-2-21_s002.xlsx-Sheet39-Unnamed_1

Genes (1312): A1BG, AAMDC, ABHD14B, ABO, ACAA1, ACADSB, ACE, ACE2, ACHE, ACP1, ACP5, ACP6, ACVRL1, ACY3, ACYP1, ADA, ADAM12, ADAM15, ADAM22, ADAM23, ADAM8, ADAM9, ADAMTS13, ADAMTS15, ADAMTS16, ADAMTS8, ADAMTSL2, ADAMTSL4, ADAMTSL5, ADD1, ADGRB3, ADGRD1, ADGRE1, ADGRE2, ADGRE5, ADGRG1, ADIPOQ, AFAP1, AFM, AFP, AGRN, AGRP, AGT, AHCY, AHNAK2, AHSG, AIF1L, AKR7L, ALCAM, ALDH3A1, ALDH5A1, ALPP, AMBP, AMIGO2, AMN, AMPD3, AMY1A, AMY2A, AMY2B, ANG, ANGPT1, ANGPT2, ANGPTL1, ANGPTL3, ANGPTL4, ANGPTL7, ANPEP, ANXA2, AOC1, AOC3, AP1G2, APBB1IP, APCS, APEX1, APOBR, APOC1, APOD, APOE, APOH, APRT, ARB2A, ARG1, ARHGAP25, ARHGEF10, ARHGEF5, ARL2BP, ARSA, ARSB, ART3, ART5, ASAH1, ASAH2, ASGR2, ASPN, ASRGL1, ATRAID, ATRN, ATXN3, AXL, AZU1, B3GNT7, B4GALT1, B4GAT1, BANK1, BCAM, BCAN, BCAT1, BCHE, BCL2L15, BGLAP, BLMH, BLVRB, BMP10, BMP6, BMPER, BOC, BOLA2B, BPIFA2, BPIFB1, BPIFB2, BRSK2, BSG, BST1, BST2, BTC, BTD, BTN1A1, BTN2A1, BTN3A2, C1GALT1C1, C1QA, C1QL2, C1QTNF1, C1QTNF9, C1R, C1RL, C1S, C4BPB, C6orf58, C7, C8B, C9, CA12, CA13, CA14, CA2, CA3, CA4, CA5A, CA6, CA9, CALCB, CAMKK1, CANT1, CAPG, CAPS, CARHSP1, CASP8, CAT, CBLN4, CC2D1A, CCDC50, CCDC80, CCL14, CCL15, CCL16, CCL17, CCL18, CCL21, CCL22, CCL23, CCL24, CCL25, CCL26, CCL27, CCL3, CCL4, CCL8, CCN1, CCN2, CCN3, CCN4, CCN5, CCS, CD101, CD109, CD14, CD163, CD164, CD164L2, CD177, CD1C, CD200, CD200R1, CD207, CD209, CD22, CD226, CD244, CD248, CD27, CD274, CD276, CD28, CD2AP, CD300A, CD300C, CD300E, CD300LF, CD302, CD33, CD36, CD38, CD4, CD40, CD40LG, CD48, CD5, CD55, CD58, CD59, CD5L, CD6, CD70, CD72, CD80, CD83, CD86, CD8A, CD99L2, CDA, CDCP1, CDH15, CDH17, CDH2, CDH23, CDH3, CDH5, CDH6, CDHR1, CDHR5, CDKN1A, CDNF, CDON, CEACAM1, CEACAM16, CEACAM19, CEACAM20, CEACAM21, CEACAM5, CELA2A, CELA3A, CELSR2, CEMIP2, CES1, CES2, CES3, CFD, CFH, CFHR2, CFHR4, CFHR5, CFP, CGREF1, CHAD, CHCHD10, CHGA, CHGB, CHI3L1, CHIT1, CHL1, CHLSN, CHMP1A, CHMP6, CHRDL1, CHRDL2, CIT, CKAP4, CLEC10A, CLEC11A, CLEC12A, CLEC1A, CLEC1B, CLEC3B, CLEC4A, CLEC4C, CLEC4D, CLEC4G, CLEC4M, CLEC5A, CLEC6A, CLEC7A, CLGN, CLIP2, CLMP, CLPS, CLSTN2, CLSTN3, CLU, CLUL1, CNDP1, CNPY4, CNTN1, CNTN2, CNTN3, CNTN4, CNTN5, CNTNAP2, COCH, COL15A1, COL18A1, COL24A1, COL28A1, COL2A1, COL3A1, COL4A1, COL5A1, COL6A3, COL9A1, COLEC12, COMP, COMT, CPA2, CPA4, CPB2, CPE, CPM, CPOX, CPPED1, CPQ, CPVL, CPXM1, CPXM2, CR1, CR2, CRACR2A, CREG1, CRELD1, CRELD2, CRH, CRHBP, CRIM1, CRIP2, CRIPTO, CRISP2, CRISP3, CRNN, CRTAC1, CRTAM, CRYGD, CRYM, CRYZL1, CSF1, CSF1R, CSF2RB, CSF3R, CST1, CST5, CST7, CSTB, CTBS, CTHRC1, CTRB1, CTRC, CTSB, CTSC, CTSD, CTSE, CTSF, CTSH, CTSO, CTSS, CTSV, CTSZ, CX3CL1, CXADR, CXCL1, CXCL10, CXCL11, CXCL12, CXCL16, CXCL17, CXCL5, CXCL6, CXCL8, CYB5R2, CYTL1, DAPK2, DBH, DBI, DCBLD2, DCC, DDAH1, DDC, DDT, DECR1, DEFA1, DEFB104B, DEFB4A, DHRS4L2, DIPK2B, DKK1, DKK3, DKKL1, DLK1, DLL1, DNAJA4, DNAJB6, DNER, DNM1, DNMBP, DNPEP, DNPH1, DPEP1, DPEP2, DPP10, DPP4, DPP6, DPP7, DPT, DRAXIN, DRC8, DSC2, DSCAM, DSG2, DSG3, DTYMK, EBI3, ECE1, ECHDC3, ECHS1, ECI2, ECM1, EDA2R, EDAR, EDIL3, EDN1, EFCAB14, EFEMP1, EFHD1, EFNA1, EGFL7, EGFLAM, EGFR, EGLN1, EIF2AK2, ENDOU, ENG, ENPP2, ENPP5, ENPP6, ENPP7, ENTPD2, ENTPD5, ENTPD6, EPHA1, EPHA2, EPHA4, EPHB4, EPHB6, EPHX2, EPPK1, EPS8L2, ERBB2, ERBB3, ERBB4, ESM1, ESYT2, EXTL1, F11, F12, F13B, F2, F3, F7, F9, FABP1, FABP2, FABP3, FABP9, FAM13A, FAM171B, FAM20A, FAM3B, FAM3D, FAP, FAS, FBLN2, FBN2, FBP1, FCAMR, FCAR, FCER1A, FCER2, FCGR2A, FCGR2B, FCGR3B, FCN1, FCN2, FCRL1, FCRL2, FCRL3, FCRL5, FCRL6, FCRLB, FETUB, FGA, FGF2, FGF21, FGF5, FGFBP1, FGFBP2, FGFBP3, FGFR4, FGL1, FGR, FHIT, FKBP1B, FKBP5, FLRT2, FLT4, FN1, FNDC1, FOLR1, FOLR2, FOLR3, FOXO1, FRZB, FSHB, FSTL1, FSTL3, FTCD, FUCA1, FUOM, FURIN, FUT3, FUT8, FXYD5, GAL, GALNT10, GALNT2, GALNT3, GALNT5, GASK1A, GBP1, GBP4, GC, GCNT1, GDF15, GDNF, GFAP, GFRA1, GFRA2, GFRAL, GGACT, GGH, GGT1, GGT5, GHR, GIMAP7, GIPC2, GIPC3, GLA, GLB1, GLO1, GLRX, GLRX5, GLT8D2, GM2A, GMPR, GMPR2, GNLY, GNPDA1, GNPDA2, GOLGA3, GP6, GPA33, GPC1, GPC5, GPHA2, GPIHBP1, GPNMB, GPR15LG, GPR37, GRHPR, GRIK2, GRK5, GRP, GSN, GSTM4, GSTT2B, GUCA2A, GUSB, GZMA, GZMB, GZMH, HAGH, HAVCR1, HBQ1, HBZ, HDDC2, HDGF, HEG1, HEPH, HGFAC, HIP1R, HMBS, HMCN2, HNMT, HPGDS, HRC, HRG, HS1BP3, HS3ST3B1, HS6ST1, HS6ST2, HSBP1, HSD17B14, HSDL2, HSPA2, HSPB1, HSPG2, HYAL1, ICAM1, ICAM3, ICAM4, ICAM5, ICOSLG, IDI2, IDO1, IDUA, IFI30, IFNAR1, IFNGR1, IFNGR2, IFNLR1, IGDCC4, IGF1R, IGF2R, IGFBP3, IGFBP6, IGFBP7, IGFBPL1, IGSF21, IGSF3, IGSF9, IL10RB, IL12A, IL12B, IL12RB1, IL13RA1, IL15RA, IL16, IL17D, IL17F, IL17RA, IL17RB, IL18, IL18BP, IL18R1, IL19, IL1R1, IL1R2, IL1RAP, IL1RN, IL22, IL22RA1, IL2RA, IL31RA, IL32, IL33R, IL34, IL36R, IL4R, IL5RA, IL6R, IL7, IL7R, INHBB, INHBC, INSL4, INSL5, IPCEF1, ISLR2, ISM1, ITGA11, ITGA2, ITGA6, ITGAV, ITGB6, ITGB7, ITGBL1, ITIH3, ITIH4, ITM2A, ITPA, JAM2, JAM3, KAZALD1, KDR, KEL, KHK, KIAA0319, KIR2DL3, KIR2DS4, KIR3DL1, KIRREL2, KIT, KLB, KLK1, KLK10, KLK11, KLK12, KLK13, KLK14, KLK15, KLK4, KLK6, KLK7, KLK8, KLKB1, KLRD1, KLRF1, KLRK1, KYNU, L1CAM, LACTB2, LAG3, LAIR1, LAIR2, LAMA4, LAMB1, LAMP2, LAMP3, LAYN, LBP, LCAT, LCN15, LCP1, LECT2, LEFTY2, LEPR, LGALS1, LGALS3, LGALS3BP, LGALS4, LGALS7B, LGALS8, LGALS9, LGMN, LHPP, LIFR, LILRA2, LILRA3, LILRA5, LILRA6, LILRB1, LILRB2, LILRB4, LILRB5, LIPF, LPA, LPL, LPO, LRG1, LRIG1, LRP11, LRPAP1, LRRC25, LRRC37A2, LRRC38, LRRN1, LRTM2, LTBP2, LTBP3, LUZP2, LXN, LY6D, LY75, LY9, LY96, LYPD3, LYPD8, LYVE1, M6PR, MAMDC2, MAMDC4, MAN1A2, MAN2B2, MANSC4, MAP2, MAP2K1, MAP4K5, MAPKAPK2, MARCO, MASP1, MATN2, MATN3, MBL2, MCAM, MCEMP1, MDGA1, MDK, MECR, MEGF10, MEGF9, MELTF, MEP1A, MEP1B, MEPE, MERTK, MFAP4, MFAP5, MFGE8, MGMT, MIA, MIF, MILR1, MINDY1, MINK1, MLN, MME, MMP1, MMP10, MMP12, MMP3, MMP7, MMP8, MOCS2, MPI, MPO, MRC1, MRI1, MSLN, MSMB, MSR1, MST1, MTHFD2, MTHFSD, MTIF3, MTUS1, MUC13, MUC16, MUC2, MYOC, NAAA, NAGA, NAGK, NAGPA, NAP1L4, NAPRT, NCAM1, NCAM2, NCR1, NCR3LG1, NCS1, NECTIN2, NECTIN4, NELL1, NELL2, NFASC, NFATC1, NHLRC3, NID2, NINJ1, NME3, NMI, NMNAT1, NOS1, NOS2, NOTCH1, NOTCH2, NPC2, NPHS1, NPL, NPPB, NPPC, NPTX1, NPTX2, NPTXR, NRCAM, NRP1, NRP2, NT5C, NT5E, NTF3, NTRK2, NTRK3, NUB1, NUCB2, NUDT2, NUMB, NXPH3, OBP2B, ODAM, OGN, OLFM4, OPTC, ORM1, OSCAR, OSMR, OXT, PADI4, PAEP, PALM, PALM2AKAP2, PAM, PAMR1, PAPPA, PBLD, PCDH12, PCDH17, PCDH9, PCDHB15, PCSK7, PCSK9, PDCD1, PDCD1LG2, PDCD5, PDCD6, PDGFRA, PDGFRB, PDIA5, PDZD2, PEAR1, PECR, PENK, PEPD, PER3, PGLYRP1, PGLYRP2, PGLYRP4, PHACTR2, PHYKPL, PI16, PI3, PIGR, PIK3AP1, PIK3IP1, PILRA, PILRB, PINLYP, PKD1, PKLR, PLA2G10, PLA2G15, PLA2G2A, PLAU, PLAUR, PLB1, PLCB2, PLG, PLTP, PLXDC1, PLXDC2, PLXNB2, PM20D1, PMM2, PNLIPRP1, PNLIPRP2, PNMA1, PODXL, PODXL2, POMC, PON1, PON2, PON3, POSTN, PPCDC, PPP1R14A, PRAP1, PRDX2, PRDX5, PRELP, PRG3, PRND, PROCR, PROK1, PROS1, PRR4, PRRT3, PRSS2, PRSS22, PRSS27, PRSS53, PRTG, PRTN3, PSAP, PSAPL1, PSCA, PSG1, PSRC1, PTGR1, PTH1R, PTPRB, PTPRC, PTPRH, PTPRM, PTPRN2, PTPRS, PTPRZ1, PVALB, PVR, PXDNL, PXN, PYDC1, PZP, QDPR, QPCT, QSOX1, RAB11FIP3, RARRES1, RASSF2, RBKS, RBP5, RBPMS2, RECK, REG1A, REG1B, REG3A, REG3G, REG4, RELT, REN, RET, RETN, RGMA, RGMB, RIDA, RIGI, RLN2, RNASE1, RNASE10, RNASE3, RNASE4, RNASE6, RNASET2, RNF149, RNF43, ROBO1, ROBO2, ROR1, RP2, RSPO1, RSPO3, RTBDN, RTN4R, S100A12, S100A13, S100A4, S100G, S100P, SAA4, SAMD9L, SAT2, SBSN, SCARA5, SCARB2, SCARF1, SCARF2, SCG3, SCGB1A1, SCGB3A1, SCGB3A2, SCLY, SCN4B, SCPEP1, SCRN1, SDC1, SDC4, SDCCAG8, SDK2, SELL, SELP, SELPLG, SEMA3F, SEMA7A, SERPINA1, SERPINA11, SERPINA12, SERPINA3, SERPINA4, SERPINA5, SERPINA6, SERPINA7, SERPINA9, SERPINB1, SERPINB8, SERPINB9, SERPINC1, SERPIND1, SERPINE1, SERPINE2, SERPINF1, SERPING1, SERPINI1, SERPINI2, SETMAR, SEZ6L, SEZ6L2, SFRP1, SFRP4, SFTPA1, SFTPA2, SFTPD, SGSH, SH3BP1, SH3GLB2, SHBG, SHISA5, SHMT1, SIAE, SIGLEC1, SIGLEC10, SIGLEC5, SIGLEC6, SIGLEC7, SIGLEC8, SIGLEC9, SIRPA, SIRPB1, SLA2, SLAMF6, SLAMF7, SLAMF8, SLC39A5, SLITRK2, SLITRK6, SLURP1, SMAD3, SMOC1, SMOC2, SMPD1, SMPDL3A, SNCG, SNED1, SNX15, SNX9, SOD2, SOD3, SORCS2, SORD, SORT1, SPAG1, SPARCL1, SPESP1, SPINK1, SPINK2, SPINK4, SPINK5, SPINK6, SPINK8, SPINT1, SPINT2, SPOCK1, SPON1, SPON2, SPP1, SPRR3, SPRY2, SPTLC1, SRPX, SSC4D, SSC5D, ST3GAL1, ST6GAL1, STAB2, STAT2, STC2, STX16, STX7, SULT1A1, SUMF2, SUSD1, SUSD2, SUSD4, SUSD5, SWAP70, TACC3, TACSTD2, TAFA5, TALDO1, TBC1D17, TBCC, TCL1A, TCN1, TCN2, TCTN3, TEK, TEX101, TF, TFF1, TFF2, TFF3, TFPI, TFPI2, TFRC, TG, TGFB1, TGFBI, TGFBR2, TGFBR3, TGOLN2, THBD, THBS2, THBS4, THSD1, THTPA, THY1, TIMD4, TIMP2, TIMP3, TIMP4, TINAGL1, TLR1, TLR3, TLR4, TMEM132A, TMEM25, TMPRSS11D, TMPRSS15, TMPRSS5, TNC, TNFAIP2, TNFRSF10A, TNFRSF10B, TNFRSF10C, TNFRSF11A, TNFRSF11B, TNFRSF12A, TNFRSF13B, TNFRSF13C, TNFRSF19, TNFRSF1B, TNFRSF21, TNFRSF4, TNFRSF6B, TNFRSF8, TNFSF10, TNFSF12, TNFSF13, TNFSF13B, TNFSF14, TNFSF8, TNN, TNR, TOR1AIP1, TP53I3, TPK1, TPMT, TPP1, TPSAB1, TPSD1, TRDMT1, TREH, TREM2, TREML2, TRIM21, TRIM5, TRIM58, TSPAN8, TST, TTF2, TTR, TXNDC15, TXNDC5, TYRO3, UBE2L6, ULBP2, UMOD, UROD, USP28, UXS1, VASH1, VASN, VCAM1, VCAN, VEGFA, VEGFB, VEGFD, VGF, VIT, VMO1, VNN1, VNN2, VSIG10, VSIG10L, VSIG2, VSIG4, VSIR, VSNL1, VSTM1, VSTM2L, VWA1, VWC2, VWC2L, VWF, WARS1, WASF1, WFDC1, WFDC12, WFIKKN1, WFIKKN2, WIF1, WNT9A, XCL1, XG, XPNPEP2, ZBP1, ZBTB16, ZFYVE19, ZP3
Column: iovs-67-2-21_s002.xlsx-Sheet24-Unnamed_13; iovs-67-2-21_s002.xlsx-Sheet24-Unnamed_19; iovs-67-2-21_s002.xlsx-Sheet29-Unnamed_13; iovs-67-2-21_s002.xlsx-Sheet29-Unnamed_19; iovs-67-2-21_s002.xlsx-Sheet34-Unnamed_13; and 3 more

Paper: PMC12889185 (part 3 of 4)
